Paper: PMC7183128
Source: Rummagene, which extracts columns of genes from supplementary tables. Genes are given as human symbols even where the study used another organism, and not in the table's order.

Column: 12859_2020_Article_3486.nxml--Gene
Caption: only use the probe ranking highest by LRT giving us 13,211 different genes and 8,**7**  Top lung cancer gene pairs and adjusted p-values (×10−8)ILF3CST6CDH3PLAUBCLAF1PCM1UBN1
Genes (5): ATRX, SEC63, BPTF, SCAF11, UBXN4

Column: 12859_2020_Article_3486.nxml--Gene_1
Caption: only use the probe ranking highest by LRT giving us 13,211 different genes and 8,**7**  Top lung cancer gene pairs and adjusted p-values (×10−8)ILF3CST6CDH3PLAUBCLAF1PCM1UBN1
Genes (7): CDH3, S100A10, ITGA3, SMARCC1, LAMC2, KRT19, BCLAF1

Column: 12859_2020_Article_3486.nxml--Gene_2
Caption: only use the probe ranking highest by LRT giving us 13,211 different genes and 8,**7**  Top lung cancer gene pairs and adjusted p-values (×10−8)ILF3CST6CDH3PLAUBCLAF1PCM1UBN1
Genes (7): CDH3, BCLAF1, PCM1, ILF3, PLAU, CST6, UBN1

Column: 12859_2020_Article_3486.nxml--gene_1
Caption: only use the probe ranking highest by LRT giving us 13,211 different genes and 8,**7**  Top lung cancer gene pairs and adjusted p-values (×10−8)ILF3CST6CDH3PLAUBCLAF1PCM1UBN1
Genes (9): GATA3, TSPAN1, FOXA1, MSN, SLC44A4, RHOB, TFF3, SCGB2A2, SPDEF

Column: 12859_2020_Article_3486.nxml--gene_2
Caption: only use the probe ranking highest by LRT giving us 13,211 different genes and 8,**7**  Top lung cancer gene pairs and adjusted p-values (×10−8)ILF3CST6CDH3PLAUBCLAF1PCM1UBN1
Genes (5): NAT1, FAM174B, MLPH, SCGB1D2, SPDEF
